Paper: PMC5645221
Source: Rummagene, which extracts columns of genes from supplementary tables. Genes are given as human symbols even where the study used another organism, and not in the table's order.

Column: v1.xml-Table_4-Gene
Genes (16): ACAN ADAMTS2 ADAMTS3 BGN COL1A1 COL2A1 LOX MMP13 MMP14 P4HA1 P4HA2 P4HA3 PLOD1 PLOD2 PLOD3 SERPINH1
